Paper: PMC9441003
Source: Rummagene, which extracts columns of genes from supplementary tables. Genes are given as human symbols even where the study used another organism, and not in the table's order.

Column: MOL2-16-3167-s001.docx-0-Gene_symbol
Caption: CYBB both in the GBM syngeneic murine model and in patients (Fig. S6A, Table **S3**)  Table S3. Common transcriptional signatures between tumour‐associated microglia and macrophages in the GBM syngeneic murine model and in patients used to assign a score for each TCGA patient, related to Figure 2  Click here for additional data file
Genes (105): AHNAK, ALOX5AP, ANXA1, ANXA2, ANXA5, APRT, ARPC1B, ARPC3, ARPC5, ATP5F1E, ATP5MC3, ATP5PD, BHLHE40, BIN1, BST2, CAPG, CCL3, CCL4, CCRL2, CD14, CD83, CD93, CIAO2A, CKB, COX5A, COX6B1, COX7B, CREM, CSF2RB, CSTB, CTSC, CX3CR1, CXCR4, CYBA, CYBB, EGR1, EMB, EMP3, ENTPD1, F13A1, FABP5, FOSL2, FXYD5, GPR65, H3-3A, IFI30, IFITM2, IFITM3, IL1B, IL1RN, IQGAP1, ISG15, ITGB1, ITM2B, ITM2C, JUN, JUND, LDHA, LGALS1, LSP1, LST1, MARCKS, METRNL, MSR1, MXD1, MYL12A, NAMPT, NFIL3, NINJ1, P2RY12, P2RY13, PDE4B, PFN1, PILRA, PIM1, PLAC8, PLAUR, PLBD1, PRDX5, PRDX6, PSMB1, PSMB8, PSMD14, PSME2, RHOB, RNF149, S100A11, S100A6, SALL1, SAMHD1, SDCBP, SEC61B, SELPLG, SH3BGRL, SMAP2, SNX2, SOD2, SRGAP2, TAGLN2, TALDO1, TGFBI, THBS1, TMSB10, VIM, ZFHX3
